Gene lists read by software from the paper's tables and supplementary files (Rummagene). Names were converted to human gene symbols, whatever the organism studied; row order is not kept.

Genes (18): PKD2 SLC17A4 SLC35B2 SMG5 SP2 SRSF12 TBX5 TLR1 TRAF3IP2 TRAIP TWIST2 UBE2N UCHL1 YAF2 YES1 ZNF136 ZNF350 ZNF367
Column: pone.0123047.s004.xlsx-Table_S3_C5_BP_trt_5_-_trt_0-Unnamed_639
Caption: Romer Biological Process gene set analysis comparing 5 mg/kg morphine (trt5) to control (trt0).(XLSX)  Click here for additional data file

Genes (18): MAP3K20 PLAC1 SLC17A5 SLC35B4 SMG6 SP3 STAT2 TCEAL1 TLR2 TRAF5 TRAT1 TXNDC5 UCN UHMK1 YBX2 ZNF148 ZNF354A ZNF396
Column: pone.0123047.s004.xlsx-Table_S3_C5_BP_trt_5_-_trt_0-Unnamed_640
Caption: Romer Biological Process gene set analysis comparing 5 mg/kg morphine (trt5) to control (trt0).(XLSX)  Click here for additional data file

Genes (17): ELOC PLCE1 SLC17A7 SLC37A4 SMG7 SP4 STAT3 TLR3 TRAF6 TRERF1 UBP1 UHRF2 UTP11 YWHAH ZNF157 ZNF367 ZNF45
Column: pone.0123047.s004.xlsx-Table_S3_C5_BP_trt_5_-_trt_0-Unnamed_641
Caption: Romer Biological Process gene set analysis comparing 5 mg/kg morphine (trt5) to control (trt0).(XLSX)  Click here for additional data file

Genes (17): ELOB PLG SLC18A1 SLC38A3 SMNDC1 SPI1 STK36 TLR4 TRAF7 TRIM13 UHMK1 ULK1 VIP YY1 ZNF174 ZNF396 ZNF593
Column: pone.0123047.s004.xlsx-Table_S3_C5_BP_trt_5_-_trt_0-Unnamed_642
Caption: Romer Biological Process gene set analysis comparing 5 mg/kg morphine (trt5) to control (trt0).(XLSX)  Click here for additional data file

Genes (17): ELOA PLOD1 SLC18A2 SLC39A1 SNAI2 SPIB STUB1 TLR6 TRAT1 TRIM28 UIMC1 USP25 VIPR1 ZBTB16 ZNF177 ZNF45 ZNF74
Column: pone.0123047.s004.xlsx-Table_S3_C5_BP_trt_5_-_trt_0-Unnamed_643
Caption: Romer Biological Process gene set analysis comparing 5 mg/kg morphine (trt5) to control (trt0).(XLSX)  Click here for additional data file

Genes (17): ELOA2 PLP1 SLC18A3 SLC39A2 SNAPC2 SPN SUB1 TLR7 TREM1 TRIM38 UMOD USP33 VWC2 ZBTB32 ZNF189 ZNF593 ZNF76
Column: pone.0123047.s004.xlsx-Table_S3_C5_BP_trt_5_-_trt_0-Unnamed_644
Caption: Romer Biological Process gene set analysis comparing 5 mg/kg morphine (trt5) to control (trt0).(XLSX)  Click here for additional data file

Genes (17): PML SLC19A1 SLC3A1 SNAPC3 SQSTM1 SUDS3 TCERG1 TLR8 TRIAP1 TRIP6 USH2A USP7 WASF2 ZBTB38 ZNF202 ZNF74 ZNHIT3
Column: pone.0123047.s004.xlsx-Table_S3_C5_BP_trt_5_-_trt_0-Unnamed_645
Caption: Romer Biological Process gene set analysis comparing 5 mg/kg morphine (trt5) to control (trt0).(XLSX)  Click here for additional data file

Genes (16): PMP22 SLC1A1 SLC3A2 SNAPC4 SRCAP SUFU TCF12 TLR9 TRIM13 TSC1 UST UTP20 XCR1 ZBTB18 ZEB1 ZNF76
Column: pone.0123047.s004.xlsx-Table_S3_C5_BP_trt_5_-_trt_0-Unnamed_646
Caption: Romer Biological Process gene set analysis comparing 5 mg/kg morphine (trt5) to control (trt0).(XLSX)  Click here for additional data file

Genes (16): PNMA1 SLC1A2 SLC40A1 SNAPC5 SREBF1 SUMO1 TCF15 TMED4 TRIM38 TSHR VCL VCPIP1 XPR1 ZFHX3 ZNF24 ZNHIT3
Column: pone.0123047.s004.xlsx-Table_S3_C5_BP_trt_5_-_trt_0-Unnamed_647
Caption: Romer Biological Process gene set analysis comparing 5 mg/kg morphine (trt5) to control (trt0).(XLSX)  Click here for additional data file

Genes (15): POSTN SLC1A3 SLC43A1 SNF8 SREBF2 SUPT3H TCF19 TMEM101 TRIP6 TSPAN31 VDR VHL ZBTB14 ZFYVE9 ZNF254
Column: pone.0123047.s004.xlsx-Table_S3_C5_BP_trt_5_-_trt_0-Unnamed_648
Caption: Romer Biological Process gene set analysis comparing 5 mg/kg morphine (trt5) to control (trt0).(XLSX)  Click here for additional data file

Genes (15): POU1F1 SLC1A4 SLC44A1 SNRNP200 SRPK1 SUPT4H1 TCF25 TMEM9B TSC1 TSPAN6 VEGFA VRK1 ZFPM2 ZIC1 ZNF281
Column: pone.0123047.s004.xlsx-Table_S3_C5_BP_trt_5_-_trt_0-Unnamed_649
Caption: Romer Biological Process gene set analysis comparing 5 mg/kg morphine (trt5) to control (trt0).(XLSX)  Click here for additional data file

Genes (15): POU2F3 SLC1A5 SLC44A2 SNRNP40 SRSF10 SUPT5H TCF3 TNFRSF10B TSHR TTK VHL VRK2 ZHX1 ZNF345 ZNF675
Column: pone.0123047.s004.xlsx-Table_S3_C5_BP_trt_5_-_trt_0-Unnamed_650
Caption: Romer Biological Process gene set analysis comparing 5 mg/kg morphine (trt5) to control (trt0).(XLSX)  Click here for additional data file

Genes (14): NSD3 POU3F3 SLC1A6 SLC46A1 SNRNP70 SRSF12 TADA3 TCF4 TNFRSF11A TSPAN6 UBB VPS72 ZHX2 ZNF350
Column: pone.0123047.s004.xlsx-Table_S3_C5_BP_trt_5_-_trt_0-Unnamed_651
Caption: Romer Biological Process gene set analysis comparing 5 mg/kg morphine (trt5) to control (trt0).(XLSX)  Click here for additional data file

Genes (14): POU4F1 SLC1A7 SLC4A1 SNRPA1 STAT2 TAF1L TCF7 TNFRSF1A TYROBP UBE2C VWC2 WNK1 ZHX3 ZNF396
Column: pone.0123047.s004.xlsx-Table_S3_C5_BP_trt_5_-_trt_0-Unnamed_652
Caption: Romer Biological Process gene set analysis comparing 5 mg/kg morphine (trt5) to control (trt0).(XLSX)  Click here for additional data file

Genes (14): POU4F2 SLC20A1 SLC4A11 SNRPB STAT3 TAF6L TCF7L2 TNFRSF25 UBE2D1 UBE2N WARS1 WNK2 ZMIZ2 ZNF423
Column: pone.0123047.s004.xlsx-Table_S3_C5_BP_trt_5_-_trt_0-Unnamed_653
Caption: Romer Biological Process gene set analysis comparing 5 mg/kg morphine (trt5) to control (trt0).(XLSX)  Click here for additional data file

Genes (14): POU6F1 SLC20A2 SLC4A2 SNRPB2 STK36 TAF8 TCFL5 TNFRSF8 UBE2N UBE2V1 WNK3 WWP1 ZMYND11 ZNF593
Column: pone.0123047.s004.xlsx-Table_S3_C5_BP_trt_5_-_trt_0-Unnamed_654
Caption: Romer Biological Process gene set analysis comparing 5 mg/kg morphine (trt5) to control (trt0).(XLSX)  Click here for additional data file

Genes (14): POU6F2 SLC22A1 SLC5A1 SNRPC STUB1 TARBP1 TEAD4 TNFRSF9 UBE2V1 UBR5 WNK4 XIAP ZNF136 ZNF675
Column: pone.0123047.s004.xlsx-Table_S3_C5_BP_trt_5_-_trt_0-Unnamed_655
Caption: Romer Biological Process gene set analysis comparing 5 mg/kg morphine (trt5) to control (trt0).(XLSX)  Click here for additional data file

Genes (13): PPARD SLC22A12 SLC6A2 SNRPD1 SUB1 TARBP2 TFAM TNFSF10 UNC13B VAPA WWP1 YAF2 ZNF143
Column: pone.0123047.s004.xlsx-Table_S3_C5_BP_trt_5_-_trt_0-Unnamed_656
Caption: Romer Biological Process gene set analysis comparing 5 mg/kg morphine (trt5) to control (trt0).(XLSX)  Click here for additional data file

Genes (13): PPP1R17 SLC22A13 SLC6A3 SNRPD2 SUDS3 TBX10 TFAP2A TNFSF12 UTF1 VAPB WWP2 YRDC ZNF146
Column: pone.0123047.s004.xlsx-Table_S3_C5_BP_trt_5_-_trt_0-Unnamed_657
Caption: Romer Biological Process gene set analysis comparing 5 mg/kg morphine (trt5) to control (trt0).(XLSX)  Click here for additional data file

Genes (13): PPP2R5D SLC22A14 SLC6A4 SNRPD3 SUFU TBX19 TFAP2B TNFSF13 UTP11 VAV3 YES1 YWHAH ZNF148
Column: pone.0123047.s004.xlsx-Table_S3_C5_BP_trt_5_-_trt_0-Unnamed_658
Caption: Romer Biological Process gene set analysis comparing 5 mg/kg morphine (trt5) to control (trt0).(XLSX)  Click here for additional data file

Genes (13): MAP3K20 PPT1 SLC22A16 SLC6A7 SNRPF SUMO1 TBX2 TFAP2C TNFSF13B VAPA VCP YWHAZ ZNF157
Column: pone.0123047.s004.xlsx-Table_S3_C5_BP_trt_5_-_trt_0-Unnamed_659
Caption: Romer Biological Process gene set analysis comparing 5 mg/kg morphine (trt5) to control (trt0).(XLSX)  Click here for additional data file

Genes (12): MAP3K20 PRDX1 SLC67A1 SLC7A10 SNRPG SUPT3H TBX21 TFAP4 TNFSF14 VDAC1 VEGFA ZNF174
Column: pone.0123047.s004.xlsx-Table_S3_C5_BP_trt_5_-_trt_0-Unnamed_660
Caption: Romer Biological Process gene set analysis comparing 5 mg/kg morphine (trt5) to control (trt0).(XLSX)  Click here for additional data file

Genes (12): PRELP SLC22A2 SLC7A2 SNRPN SUPT4H1 TBX22 TFB2M TNFSF4 VEGFB VIPR1 ZBTB16 ZNF177
Column: pone.0123047.s004.xlsx-Table_S3_C5_BP_trt_5_-_trt_0-Unnamed_661
Caption: Romer Biological Process gene set analysis comparing 5 mg/kg morphine (trt5) to control (trt0).(XLSX)  Click here for additional data file

Genes (12): PRKACG SLC22A3 SLC7A4 SNW1 SUPT5H TBX3 TFCP2 TNFSF8 VIP VOPP1 ZBTB17 ZNF189
Column: pone.0123047.s004.xlsx-Table_S3_C5_BP_trt_5_-_trt_0-Unnamed_662
Caption: Romer Biological Process gene set analysis comparing 5 mg/kg morphine (trt5) to control (trt0).(XLSX)  Click here for additional data file

Genes (12): PRL SLC22A4 SLC7A5 SOD2 TADA3 TBX5 TFDP1 TNK2 VIPR1 WASF2 ZBTB32 ZNF202
Column: pone.0123047.s004.xlsx-Table_S3_C5_BP_trt_5_-_trt_0-Unnamed_663
Caption: Romer Biological Process gene set analysis comparing 5 mg/kg morphine (trt5) to control (trt0).(XLSX)  Click here for additional data file

Genes (12): PROK2 SLC22A5 SLC7A6 SOX12 TAF1L TCEAL1 TGFB1 TOP2A VOPP1 WLS ZBTB18 ZEB1
Column: pone.0123047.s004.xlsx-Table_S3_C5_BP_trt_5_-_trt_0-Unnamed_664
Caption: Romer Biological Process gene set analysis comparing 5 mg/kg morphine (trt5) to control (trt0).(XLSX)  Click here for additional data file

Genes (12): ELOC PROP1 SLC22A6 SLC7A7 SOX18 TAF6L TGFB1I1 TP53 VWC2 WNK1 ZBTB14 ZNF24
Column: pone.0123047.s004.xlsx-Table_S3_C5_BP_trt_5_-_trt_0-Unnamed_665
Caption: Romer Biological Process gene set analysis comparing 5 mg/kg morphine (trt5) to control (trt0).(XLSX)  Click here for additional data file

Genes (12): ELOA PROX1 SLC22A7 SLC7A8 SOX21 TAF8 TGFBR1 TP53BP2 WLS WNK2 ZHX1 ZNF254
Column: pone.0123047.s004.xlsx-Table_S3_C5_BP_trt_5_-_trt_0-Unnamed_666
Caption: Romer Biological Process gene set analysis comparing 5 mg/kg morphine (trt5) to control (trt0).(XLSX)  Click here for additional data file

Genes (12): PRPS1 SLC22A8 SLC7A9 SOX30 TARBP1 TCF12 TGFBRAP1 TP63 WNK3 XRCC6 ZHX2 ZNF263
Column: pone.0123047.s004.xlsx-Table_S3_C5_BP_trt_5_-_trt_0-Unnamed_667
Caption: Romer Biological Process gene set analysis comparing 5 mg/kg morphine (trt5) to control (trt0).(XLSX)  Click here for additional data file

Genes (12): PSPN SLC23A1 SLC8A1 SOX5 TARBP2 TCF15 TGIF1 TP73 WNK4 YAF2 ZHX3 ZNF274
Column: pone.0123047.s004.xlsx-Table_S3_C5_BP_trt_5_-_trt_0-Unnamed_668
Caption: Romer Biological Process gene set analysis comparing 5 mg/kg morphine (trt5) to control (trt0).(XLSX)  Click here for additional data file

Genes (12): PTCH1 SLC23A2 SLCO1A2 SP1 TBX10 TCF19 THRA TPD52L1 XCR1 YWHAH ZMYND11 ZNF281
Column: pone.0123047.s004.xlsx-Table_S3_C5_BP_trt_5_-_trt_0-Unnamed_669
Caption: Romer Biological Process gene set analysis comparing 5 mg/kg morphine (trt5) to control (trt0).(XLSX)  Click here for additional data file

Genes (12): MAP3K20 PTCH2 SLC25A1 SLCO1B1 SP100 TBX19 TCF25 THRAP3 TPP1 YWHAE ZNF136 ZNF282
Column: pone.0123047.s004.xlsx-Table_S3_C5_BP_trt_5_-_trt_0-Unnamed_670
Caption: Romer Biological Process gene set analysis comparing 5 mg/kg morphine (trt5) to control (trt0).(XLSX)  Click here for additional data file

Genes (12): PTEN SLC25A10 SLCO1B3 SP2 TBX2 TCF3 TIAL1 TPPP YWHAH ZAP70 ZNF148 ZNF345
Column: pone.0123047.s004.xlsx-Table_S3_C5_BP_trt_5_-_trt_0-Unnamed_671
Caption: Romer Biological Process gene set analysis comparing 5 mg/kg morphine (trt5) to control (trt0).(XLSX)  Click here for additional data file

Genes (12): MAP3K20 PTF1A SLC25A11 SLCO2A1 SP3 TBX21 TCF4 TIMELESS TRADD ZBTB38 ZNF157 ZNF35
Column: pone.0123047.s004.xlsx-Table_S3_C5_BP_trt_5_-_trt_0-Unnamed_672
Caption: Romer Biological Process gene set analysis comparing 5 mg/kg morphine (trt5) to control (trt0).(XLSX)  Click here for additional data file

Genes (12): PTH SLC25A12 SLN SP4 TBX22 TCF7 TLE1 TRAF2 ZBTB33 ZDHHC13 ZNF174 ZNF350
Column: pone.0123047.s004.xlsx-Table_S3_C5_BP_trt_5_-_trt_0-Unnamed_673
Caption: Romer Biological Process gene set analysis comparing 5 mg/kg morphine (trt5) to control (trt0).(XLSX)  Click here for additional data file

Genes (12): PTH1R SLC25A13 SMAD3 SPI1 TBX3 TCF7L2 TMF1 TRAF3 ZDHHC13 ZDHHC17 ZNF177 ZNF354A
Column: pone.0123047.s004.xlsx-Table_S3_C5_BP_trt_5_-_trt_0-Unnamed_674
Caption: Romer Biological Process gene set analysis comparing 5 mg/kg morphine (trt5) to control (trt0).(XLSX)  Click here for additional data file

Genes (12): PTHLH SLC25A14 SMG1 SPIB TBX5 TCFL5 TNF TRAF3IP2 ZDHHC17 ZMIZ2 ZNF189 ZNF367
Column: pone.0123047.s004.xlsx-Table_S3_C5_BP_trt_5_-_trt_0-Unnamed_675
Caption: Romer Biological Process gene set analysis comparing 5 mg/kg morphine (trt5) to control (trt0).(XLSX)  Click here for additional data file

Genes (12): CRIPTO PTN SLC25A15 SMG5 SPOP TCEAL1 TNFRSF1A TRAF5 ZNF202 ZNF396 ZNF423 ZNF675
Column: pone.0123047.s004.xlsx-Table_S3_C5_BP_trt_5_-_trt_0-Unnamed_676
Caption: Romer Biological Process gene set analysis comparing 5 mg/kg morphine (trt5) to control (trt0).(XLSX)  Click here for additional data file

Genes (11): ELOC PTPRC SLC25A17 SMG6 SQSTM1 TEAD4 TNP1 TRAF6 ZBTB18 ZNF423 ZNF443
Column: pone.0123047.s004.xlsx-Table_S3_C5_BP_trt_5_-_trt_0-Unnamed_677
Caption: Romer Biological Process gene set analysis comparing 5 mg/kg morphine (trt5) to control (trt0).(XLSX)  Click here for additional data file

Genes (10): ELOA PTPRZ1 SLC25A22 SMG7 SRCAP TERF2 TP53 TRAF7 ZNF24 ZNF45
Column: pone.0123047.s004.xlsx-Table_S3_C5_BP_trt_5_-_trt_0-Unnamed_678
Caption: Romer Biological Process gene set analysis comparing 5 mg/kg morphine (trt5) to control (trt0).(XLSX)  Click here for additional data file

Genes (10): PTS SLC25A3 SNAP23 SREBF1 TCF12 TERF2IP TP63 TRAIP ZNF254 ZNF593
Column: pone.0123047.s004.xlsx-Table_S3_C5_BP_trt_5_-_trt_0-Unnamed_679
Caption: Romer Biological Process gene set analysis comparing 5 mg/kg morphine (trt5) to control (trt0).(XLSX)  Click here for additional data file

Genes (10): RAB26 SLC25A4 SNAP25 SREBF2 TCF15 TFAM TP73 TRAT1 ZNF281 ZNF74
Column: pone.0123047.s004.xlsx-Table_S3_C5_BP_trt_5_-_trt_0-Unnamed_680
Caption: Romer Biological Process gene set analysis comparing 5 mg/kg morphine (trt5) to control (trt0).(XLSX)  Click here for additional data file

Genes (10): RAB3D SLC25A5 SNAP29 SRPK1 TCF19 TFAP2A TRAK1 TRERF1 ZNF345 ZNF76
Column: pone.0123047.s004.xlsx-Table_S3_C5_BP_trt_5_-_trt_0-Unnamed_681
Caption: Romer Biological Process gene set analysis comparing 5 mg/kg morphine (trt5) to control (trt0).(XLSX)  Click here for additional data file

Genes (10): RACGAP1 SLC26A2 SNAPIN SRPK2 TCF25 TFAP2B TRAPPC2 TRIM13 ZNF350 ZNHIT3
Column: pone.0123047.s004.xlsx-Table_S3_C5_BP_trt_5_-_trt_0-Unnamed_682
Caption: Romer Biological Process gene set analysis comparing 5 mg/kg morphine (trt5) to control (trt0).(XLSX)  Click here for additional data file

Genes (9): RAG1 SLC26A3 SNCAIP SRRM1 TCF3 TFAP2C TRERF1 TRIM28 ZNF396
Column: pone.0123047.s004.xlsx-Table_S3_C5_BP_trt_5_-_trt_0-Unnamed_683
Caption: Romer Biological Process gene set analysis comparing 5 mg/kg morphine (trt5) to control (trt0).(XLSX)  Click here for additional data file

Genes (9): RAPGEFL1 SLC26A4 SNX1 SRSF1 TCF4 TFAP4 TRIM22 TRIM38 ZNF423
Column: pone.0123047.s004.xlsx-Table_S3_C5_BP_trt_5_-_trt_0-Unnamed_684
Caption: Romer Biological Process gene set analysis comparing 5 mg/kg morphine (trt5) to control (trt0).(XLSX)  Click here for additional data file

Genes (9): RASA1 SLC27A4 SNX2 SRSF10 TCF7 TFCP2 TRIM24 TRIP6 ZNF593
Column: pone.0123047.s004.xlsx-Table_S3_C5_BP_trt_5_-_trt_0-Unnamed_685
Caption: Romer Biological Process gene set analysis comparing 5 mg/kg morphine (trt5) to control (trt0).(XLSX)  Click here for additional data file

Genes (9): RASGRP4 SLC28A1 SNX3 SRSF11 TCF7L2 TFDP1 TRIM27 TSC1 ZNF675
Column: pone.0123047.s004.xlsx-Table_S3_C5_BP_trt_5_-_trt_0-Unnamed_686
Caption: Romer Biological Process gene set analysis comparing 5 mg/kg morphine (trt5) to control (trt0).(XLSX)  Click here for additional data file

Genes (8): RBM45 SLC28A2 SNX4 SRSF12 TCFL5 TGFB1 TRIM28 TSHR
Column: pone.0123047.s004.xlsx-Table_S3_C5_BP_trt_5_-_trt_0-Unnamed_687
Caption: Romer Biological Process gene set analysis comparing 5 mg/kg morphine (trt5) to control (trt0).(XLSX)  Click here for additional data file

Genes (8): CRIPTO RBP2 SLC29A1 SORBS1 SRSF2 TGFBR1 TRIM29 TSPAN31
Column: pone.0123047.s004.xlsx-Table_S3_C5_BP_trt_5_-_trt_0-Unnamed_688
Caption: Romer Biological Process gene set analysis comparing 5 mg/kg morphine (trt5) to control (trt0).(XLSX)  Click here for additional data file

Genes (8): RCAN1 SLC29A2 SORL1 SRSF4 TEAD4 TGFBRAP1 TRIP11 TSPAN6
Column: pone.0123047.s004.xlsx-Table_S3_C5_BP_trt_5_-_trt_0-Unnamed_689
Caption: Romer Biological Process gene set analysis comparing 5 mg/kg morphine (trt5) to control (trt0).(XLSX)  Click here for additional data file

Genes (8): RET SLC2A1 SPACA3 SRSF5 TERF2 TGIF1 TRIP13 TTK
Column: pone.0123047.s004.xlsx-Table_S3_C5_BP_trt_5_-_trt_0-Unnamed_690
Caption: Romer Biological Process gene set analysis comparing 5 mg/kg morphine (trt5) to control (trt0).(XLSX)  Click here for additional data file

Genes (8): RHOB SLC2A2 SPTBN2 SRSF6 TERF2IP THRAP3 TRIP4 UBB
Column: pone.0123047.s004.xlsx-Table_S3_C5_BP_trt_5_-_trt_0-Unnamed_691
Caption: Romer Biological Process gene set analysis comparing 5 mg/kg morphine (trt5) to control (trt0).(XLSX)  Click here for additional data file

Genes (8): RND1 RO60 SLC2A3 SPTBN4 SRSF7 TFAM TIAL1 UBE2C
Column: pone.0123047.s004.xlsx-Table_S3_C5_BP_trt_5_-_trt_0-Unnamed_692
Caption: Romer Biological Process gene set analysis comparing 5 mg/kg morphine (trt5) to control (trt0).(XLSX)  Click here for additional data file

Genes (8): RNF103 SLC2A4 SQSTM1 SRSF9 TFAP2A TIMELESS TRPS1 UBE2D1
Column: pone.0123047.s004.xlsx-Table_S3_C5_BP_trt_5_-_trt_0-Unnamed_693
Caption: Romer Biological Process gene set analysis comparing 5 mg/kg morphine (trt5) to control (trt0).(XLSX)  Click here for additional data file

Genes (8): RNH1 SLC2A5 SRI SSB TFAP2B TIMP1 TSC22D1 UBE2N
Column: pone.0123047.s004.xlsx-Table_S3_C5_BP_trt_5_-_trt_0-Unnamed_694
Caption: Romer Biological Process gene set analysis comparing 5 mg/kg morphine (trt5) to control (trt0).(XLSX)  Click here for additional data file

Genes (8): ROBO1 SLC2A8 SRSF10 STAT1 TFAP2C TIPIN TSC22D3 UBE2V1
Column: pone.0123047.s004.xlsx-Table_S3_C5_BP_trt_5_-_trt_0-Unnamed_695
Caption: Romer Biological Process gene set analysis comparing 5 mg/kg morphine (trt5) to control (trt0).(XLSX)  Click here for additional data file

Genes (8): ROBO2 SLC30A5 SRSF12 STAT2 TFAP4 TLE1 TSSK4 UNC13B
Column: pone.0123047.s004.xlsx-Table_S3_C5_BP_trt_5_-_trt_0-Unnamed_696
Caption: Romer Biological Process gene set analysis comparing 5 mg/kg morphine (trt5) to control (trt0).(XLSX)  Click here for additional data file

Genes (8): ROBO4 SLC31A1 SSR1 STAT3 TFCP2 TLK1 TTF2 UTF1
Column: pone.0123047.s004.xlsx-Table_S3_C5_BP_trt_5_-_trt_0-Unnamed_697
Caption: Romer Biological Process gene set analysis comparing 5 mg/kg morphine (trt5) to control (trt0).(XLSX)  Click here for additional data file

Genes (8): RORB SLC31A2 SSR2 SUB1 TFDP1 TLK2 TWIST1 UTP11
Column: pone.0123047.s004.xlsx-Table_S3_C5_BP_trt_5_-_trt_0-Unnamed_698
Caption: Romer Biological Process gene set analysis comparing 5 mg/kg morphine (trt5) to control (trt0).(XLSX)  Click here for additional data file

Genes (8): RPS19 SLC33A1 STAB1 SUFU TGFB1 TLR1 TWIST2 VAPA
Column: pone.0123047.s004.xlsx-Table_S3_C5_BP_trt_5_-_trt_0-Unnamed_699
Caption: Romer Biological Process gene set analysis comparing 5 mg/kg morphine (trt5) to control (trt0).(XLSX)  Click here for additional data file

Genes (8): RPS6KA3 SLC34A1 STAB2 SUPT16H TGFBR1 TLR3 UBB VAPB
Column: pone.0123047.s004.xlsx-Table_S3_C5_BP_trt_5_-_trt_0-Unnamed_700
Caption: Romer Biological Process gene set analysis comparing 5 mg/kg morphine (trt5) to control (trt0).(XLSX)  Click here for additional data file

Genes (8): RPS6KA6 SLC34A2 STAP1 SUPT3H TGFBRAP1 TLR4 UBE2N VEGFA
Column: pone.0123047.s004.xlsx-Table_S3_C5_BP_trt_5_-_trt_0-Unnamed_701
Caption: Romer Biological Process gene set analysis comparing 5 mg/kg morphine (trt5) to control (trt0).(XLSX)  Click here for additional data file

Genes (8): RTN1 SLC34A3 STARD3 SUPT4H1 TGIF1 TLR6 UBE2V1 VEGFB
Column: pone.0123047.s004.xlsx-Table_S3_C5_BP_trt_5_-_trt_0-Unnamed_702
Caption: Romer Biological Process gene set analysis comparing 5 mg/kg morphine (trt5) to control (trt0).(XLSX)  Click here for additional data file

Genes (8): RTN4 SLC35A1 STEAP2 SUPT5H THRAP3 TLR7 UBN1 VIP
Column: pone.0123047.s004.xlsx-Table_S3_C5_BP_trt_5_-_trt_0-Unnamed_703
Caption: Romer Biological Process gene set analysis comparing 5 mg/kg morphine (trt5) to control (trt0).(XLSX)  Click here for additional data file

Genes (8): RTN4RL1 SLC35A2 STIM1 SYNCRIP TIAL1 TLR8 UBP1 VIPR1
Column: pone.0123047.s004.xlsx-Table_S3_C5_BP_trt_5_-_trt_0-Unnamed_704
Caption: Romer Biological Process gene set analysis comparing 5 mg/kg morphine (trt5) to control (trt0).(XLSX)  Click here for additional data file

Genes (8): RTN4RL2 SLC35A3 STIM2 TADA2A TIMELESS TLR9 UBTF VOPP1
Column: pone.0123047.s004.xlsx-Table_S3_C5_BP_trt_5_-_trt_0-Unnamed_705
Caption: Romer Biological Process gene set analysis comparing 5 mg/kg morphine (trt5) to control (trt0).(XLSX)  Click here for additional data file

Genes (8): RUNX1 SLC35B2 STON1 TADA3 TIMP1 TMF1 UHRF1 VWC2
Column: pone.0123047.s004.xlsx-Table_S3_C5_BP_trt_5_-_trt_0-Unnamed_706
Caption: Romer Biological Process gene set analysis comparing 5 mg/kg morphine (trt5) to control (trt0).(XLSX)  Click here for additional data file

Genes (8): RUNX2 SLC35B4 STON2 TAF1A TIPIN TMSB4Y UIMC1 WLS
Column: pone.0123047.s004.xlsx-Table_S3_C5_BP_trt_5_-_trt_0-Unnamed_707
Caption: Romer Biological Process gene set analysis comparing 5 mg/kg morphine (trt5) to control (trt0).(XLSX)  Click here for additional data file

Genes (8): S100A7 SLC37A4 STRADA TAF1C TLE1 TNF USF1 XRCC6
Column: pone.0123047.s004.xlsx-Table_S3_C5_BP_trt_5_-_trt_0-Unnamed_708
Caption: Romer Biological Process gene set analysis comparing 5 mg/kg morphine (trt5) to control (trt0).(XLSX)  Click here for additional data file

Genes (8): S100B SLC38A3 STRADB TAF1L TLK1 TNFRSF1A UTF1 YAF2
Column: pone.0123047.s004.xlsx-Table_S3_C5_BP_trt_5_-_trt_0-Unnamed_709
Caption: Romer Biological Process gene set analysis comparing 5 mg/kg morphine (trt5) to control (trt0).(XLSX)  Click here for additional data file

Genes (8): SART1 SLC39A1 STX12 TAF2 TLK2 TNFRSF8 VDR YWHAH
Column: pone.0123047.s004.xlsx-Table_S3_C5_BP_trt_5_-_trt_0-Unnamed_710
Caption: Romer Biological Process gene set analysis comparing 5 mg/kg morphine (trt5) to control (trt0).(XLSX)  Click here for additional data file

Genes (8): MAP3K20 SCEL SLC39A2 STX16 TAF5 TLR1 TNFSF13 VEZF1
Column: pone.0123047.s004.xlsx-Table_S3_C5_BP_trt_5_-_trt_0-Unnamed_711
Caption: Romer Biological Process gene set analysis comparing 5 mg/kg morphine (trt5) to control (trt0).(XLSX)  Click here for additional data file

Genes (8): SCG2 SLC3A1 STX18 TAF5L TLR3 TNK2 VHL ZAP70
Column: pone.0123047.s004.xlsx-Table_S3_C5_BP_trt_5_-_trt_0-Unnamed_712
Caption: Romer Biological Process gene set analysis comparing 5 mg/kg morphine (trt5) to control (trt0).(XLSX)  Click here for additional data file

Genes (8): SCIN SLC3A2 STX1A TAF6L TLR4 TNP1 VPS4B ZBTB38
Column: pone.0123047.s004.xlsx-Table_S3_C5_BP_trt_5_-_trt_0-Unnamed_713
Caption: Romer Biological Process gene set analysis comparing 5 mg/kg morphine (trt5) to control (trt0).(XLSX)  Click here for additional data file

Genes (8): SCN8A SLC40A1 STX5 TAF8 TLR6 TP53 VPS72 ZDHHC13
Column: pone.0123047.s004.xlsx-Table_S3_C5_BP_trt_5_-_trt_0-Unnamed_714
Caption: Romer Biological Process gene set analysis comparing 5 mg/kg morphine (trt5) to control (trt0).(XLSX)  Click here for additional data file

Genes (8): SCRG1 SLC43A1 STX6 TAF9 TLR7 TP63 WWP1 ZDHHC17
Column: pone.0123047.s004.xlsx-Table_S3_C5_BP_trt_5_-_trt_0-Unnamed_715
Caption: Romer Biological Process gene set analysis comparing 5 mg/kg morphine (trt5) to control (trt0).(XLSX)  Click here for additional data file

Genes (8): SECTM1 SLC44A1 STX7 TARBP1 TLR8 TP73 XAB2 ZMIZ2
Column: pone.0123047.s004.xlsx-Table_S3_C5_BP_trt_5_-_trt_0-Unnamed_716
Caption: Romer Biological Process gene set analysis comparing 5 mg/kg morphine (trt5) to control (trt0).(XLSX)  Click here for additional data file

Genes (8): SEMA3B SLC44A2 STX8 TARBP2 TLR9 TPP1 XRCC6 ZNF423
Column: pone.0123047.s004.xlsx-Table_S3_C5_BP_trt_5_-_trt_0-Unnamed_717
Caption: Romer Biological Process gene set analysis comparing 5 mg/kg morphine (trt5) to control (trt0).(XLSX)  Click here for additional data file

Genes (8): SEMA4F SLC46A1 SYN3 TARDBP TMF1 TPPP YAF2 ZNF443
Column: pone.0123047.s004.xlsx-Table_S3_C5_BP_trt_5_-_trt_0-Unnamed_718
Caption: Romer Biological Process gene set analysis comparing 5 mg/kg morphine (trt5) to control (trt0).(XLSX)  Click here for additional data file

Genes (7): SEMA5A SLC4A1 SYNJ1 TBP TMSB4Y TRAK1 YBX1
Column: pone.0123047.s004.xlsx-Table_S3_C5_BP_trt_5_-_trt_0-Unnamed_719
Caption: Romer Biological Process gene set analysis comparing 5 mg/kg morphine (trt5) to control (trt0).(XLSX)  Click here for additional data file

Genes (7): SERF1B SLC4A11 SYNRG TBX10 TNF TRAPPC2 YBX2
Column: pone.0123047.s004.xlsx-Table_S3_C5_BP_trt_5_-_trt_0-Unnamed_720
Caption: Romer Biological Process gene set analysis comparing 5 mg/kg morphine (trt5) to control (trt0).(XLSX)  Click here for additional data file

Genes (7): SERPINF1 SLC4A2 SYT1 TBX19 TNFRSF1A TRAT1 YWHAH
Column: pone.0123047.s004.xlsx-Table_S3_C5_BP_trt_5_-_trt_0-Unnamed_721
Caption: Romer Biological Process gene set analysis comparing 5 mg/kg morphine (trt5) to control (trt0).(XLSX)  Click here for additional data file

Genes (7): SERPINI1 SLC5A1 SYTL1 TBX2 TNFRSF8 TRERF1 YY1
Column: pone.0123047.s004.xlsx-Table_S3_C5_BP_trt_5_-_trt_0-Unnamed_722
Caption: Romer Biological Process gene set analysis comparing 5 mg/kg morphine (trt5) to control (trt0).(XLSX)  Click here for additional data file

Genes (7): SFTPB SLC6A2 SYTL2 TBX21 TNFSF13 TRIM22 ZBTB16
Column: pone.0123047.s004.xlsx-Table_S3_C5_BP_trt_5_-_trt_0-Unnamed_723
Caption: Romer Biological Process gene set analysis comparing 5 mg/kg morphine (trt5) to control (trt0).(XLSX)  Click here for additional data file

Genes (7): SFTPD SLC6A3 SYTL4 TBX22 TNK2 TRIM27 ZBTB32
Column: pone.0123047.s004.xlsx-Table_S3_C5_BP_trt_5_-_trt_0-Unnamed_724
Caption: Romer Biological Process gene set analysis comparing 5 mg/kg morphine (trt5) to control (trt0).(XLSX)  Click here for additional data file

Genes (7): SGCA SLC6A4 TAMM41 TBX3 TNP1 TRIM28 ZBTB38
Column: pone.0123047.s004.xlsx-Table_S3_C5_BP_trt_5_-_trt_0-Unnamed_725
Caption: Romer Biological Process gene set analysis comparing 5 mg/kg morphine (trt5) to control (trt0).(XLSX)  Click here for additional data file

Genes (7): SGCB SLC6A7 TAP2 TBX5 TP53 TRNAU1AP ZEB1
Column: pone.0123047.s004.xlsx-Table_S3_C5_BP_trt_5_-_trt_0-Unnamed_726
Caption: Romer Biological Process gene set analysis comparing 5 mg/kg morphine (trt5) to control (trt0).(XLSX)  Click here for additional data file

Genes (7): FYRD1 SGCD SLC7A10 TCEAL1 TP63 TSC1 ZFHX3
Column: pone.0123047.s004.xlsx-Table_S3_C5_BP_trt_5_-_trt_0-Unnamed_727
Caption: Romer Biological Process gene set analysis comparing 5 mg/kg morphine (trt5) to control (trt0).(XLSX)  Click here for additional data file

Genes (7): ELOC SGCE SLC7A2 TCIRG1 TP73 TSC22D3 ZBTB14
Column: pone.0123047.s004.xlsx-Table_S3_C5_BP_trt_5_-_trt_0-Unnamed_728
Caption: Romer Biological Process gene set analysis comparing 5 mg/kg morphine (trt5) to control (trt0).(XLSX)  Click here for additional data file

Genes (7): ELOB SGCG SLC7A4 TCN1 TPP1 TSPYL2 ZFPM2
Column: pone.0123047.s004.xlsx-Table_S3_C5_BP_trt_5_-_trt_0-Unnamed_729
Caption: Romer Biological Process gene set analysis comparing 5 mg/kg morphine (trt5) to control (trt0).(XLSX)  Click here for additional data file

Genes (7): ELOA SH3GL1 SLC7A5 TCN2 TPPP TSSK4 ZHX1
Column: pone.0123047.s004.xlsx-Table_S3_C5_BP_trt_5_-_trt_0-Unnamed_730
Caption: Romer Biological Process gene set analysis comparing 5 mg/kg morphine (trt5) to control (trt0).(XLSX)  Click here for additional data file

Genes (7): ELOA2 SH3GL2 SLC7A6 TGFB1 TRAK1 TWIST1 ZHX2
Column: pone.0123047.s004.xlsx-Table_S3_C5_BP_trt_5_-_trt_0-Unnamed_731
Caption: Romer Biological Process gene set analysis comparing 5 mg/kg morphine (trt5) to control (trt0).(XLSX)  Click here for additional data file

Genes (7): SH3GL3 SLC7A7 TCERG1 TIMM17A TRAPPC2 TWIST2 ZHX3
Column: pone.0123047.s004.xlsx-Table_S3_C5_BP_trt_5_-_trt_0-Unnamed_732
Caption: Romer Biological Process gene set analysis comparing 5 mg/kg morphine (trt5) to control (trt0).(XLSX)  Click here for additional data file

Genes (7): SHC3 SLC7A8 TCF12 TIMM17B TRAT1 UBB ZMIZ2
Column: pone.0123047.s004.xlsx-Table_S3_C5_BP_trt_5_-_trt_0-Unnamed_733
Caption: Romer Biological Process gene set analysis comparing 5 mg/kg morphine (trt5) to control (trt0).(XLSX)  Click here for additional data file

Genes (7): SHH SLC7A9 TCF15 TIMM23 TRERF1 UBE2D1 ZMYND11
Column: pone.0123047.s004.xlsx-Table_S3_C5_BP_trt_5_-_trt_0-Unnamed_734
Caption: Romer Biological Process gene set analysis comparing 5 mg/kg morphine (trt5) to control (trt0).(XLSX)  Click here for additional data file

Genes (7): SHOX SLC8A1 TCF19 TIMM44 TRIM22 UBE2N ZNF136
Column: pone.0123047.s004.xlsx-Table_S3_C5_BP_trt_5_-_trt_0-Unnamed_735
Caption: Romer Biological Process gene set analysis comparing 5 mg/kg morphine (trt5) to control (trt0).(XLSX)  Click here for additional data file

Paper: PMC4386824 (part 35 of 41)
